Paper: PMC13606133
Source: Rummagene, which extracts columns of genes from supplementary tables. Genes are given as human symbols even where the study used another organism, and not in the table's order.

Column: v1.xml-Table_3-Key_Targets_Pathways
Genes (5): DAAM1 JAK2 JARID2 SOCS2 SOCS3
